Paper: PMC3973330
Gene lists read by software from the paper's tables and supplementary files (Rummagene). Names were converted to human gene symbols, whatever the organism studied; row order is not kept.

Column: gkt1385.pdf-2-EC
Genes (6): ASAH1, ERMAP, GC, QPCT, RGN, TCN1
